Paper: PMC4176824
Gene lists read by software from the paper's tables and supplementary files (Rummagene). Names were converted to human gene symbols, whatever the organism studied; row order is not kept.

Column: v1.xml-Table_2-Unnamed_1
Genes (29): SH2B3 SCN5A IL6R MEF2C ZFHX3 IRS1 WLS IGF1 HK1 EXOG PLEKHA7 LEPR CACNB2 JAG1 PRRX1 NINJ2 ATP2B1 SLC17A4 PLN TFR2 GCKR HTR4 TMEM18 CAV2 SCN10A HNF1A SOX5 CAV1 ADAM19
